Paper: PMC9810723 (part 2 of 2)
Source: Rummagene, which extracts columns of genes from supplementary tables. Genes are given as human symbols even where the study used another organism, and not in the table's order.

Column: 41467_2022_35700_MOESM6_ESM.xlsx-MPP4-gene
Caption: Supplementary Data 3
Genes (802): ARF5 RPS21 RBM22 PLGRKT LARS2 NAA10 NDUFA5 RGS18 SYF2 NOP16 COXFA4 PPIB DHX15 C2CD5 GPBP1 NDUFA3 ZCCHC9 TPM3 TALDO1 PABPC1 DNM1L ADD1 MGAT2 TMEM70 PARP9 CD52 NFKBIA HNRNPA1 COX6A2 MT-CO1 RABGAP1L CTR9 CD69 MAPK8 CFLAR HSD17B10 TRAP1 MCM6 TUBA1B RAP1A BABAM1 POLR2J SNX10 TM9SF2 RPL4 H1-4 CFAP20 SUSD6 RAB8B MCM7 UBE3A SERF2 ELOB IL12A ADGRG1 PPP6R1 RPL35 RBX1 PTOV1 POLR2D PPP4R3B GOLPH3L POR LCK MSI2 FKBP1A SUMO2 RPS28 PDCD5 ADRB2 ABI3 GPS1 UBE2N NKAP RPL38 SNRNP27 GTF2A2 MRPL28 CDC37 MRPS5 RAB8A PPP4C POLR2I PFDN2 MKLN1 CTSA FUS ALYREF PLAC8 CARD19 NDUFV1 PRPF31 HMGB2 CD34 SHISA8 RBM33 HK2 EXOSC4 NUCB1 SSNA1 VDAC2 RB1CC1 YAE1 NMT1 SATB1 PAN3 PPIA TSC22D3 CD74 HSCB DCTD NOLC1 H3-3A GMFG AHSA1 EXOSC3 HDLBP ARCN1 DCUN1D1 RNF7 NDUFA11 HCFC1 RIPK1 MT-ATP6 AAMP SETD2 AP1S1 IL17RA MRPS34 NEDD8 LEPROTL1 SNRPG MT-ND4 PSMC5 YBX3 ALDOA PLD3 PIGP PDCD11 ROCK1 ARID1B PPP1R35 CYBA PEX7 COX6A1 PSMC1 SLC25A39 HNRNPD TMEM160 RPSA BOD1L1 GTF2F1 REST NFE2L2 WDR89 CELF2 BRD7 SLC25A5 NFAT5 GTPBP4 NRGN MSL2 CBX3 RTF2 PGLS RPL13 SOD2 NUCB2 ATP13A2 NAA35 SMIM11 NPC2 ARRB2 BOLA2 CCT4 CD47 CDCA7 SRP19 CD44 MRTO4 IER5 EIF3M PARP1 MAML3 PPT1 ATP11B DENND6A ST13 HBP1 ARID5B SELENOT CITED2 EWSR1 DYNC1I2 NDUFA13 SF3A2 CPT1A CCND2 RBMX IRF2BP2 SELL SLC25A3 SDF2 SERF1A DDX46 SMARCB1 GPS2 DAZAP2 EIF3I RPL5 HMOX2 TOMM22 EAPP TGIF1 NFKB1 RNF114 MT-CO2 MEA1 CCDC137 IFI35 BFAR OST4 HMGN1 SLC12A6 SNX5 NELFE RWDD1 PIGQ BOLA1 ATF7IP DHX9 MT-CO3 LSM8 CNBP GNAI2 CD48 STXBP4 CERS2 UPF3B SMIM14 MRPL17 RNPS1 ASCC1 PNPLA8 VDAC1 MRPS18A TUT4 RPL8 UNC50 HSPD1 PDCD6 MIA2 VAV3 WDR45B SND1 HNRNPH1 EXOC3 EMD RPL37A UBA1 TSC22D4 TMBIM4 PSMA5 TMEM50A DEK GHITM UBB SLC38A2 INO80B PDIA4 MAT2B JMJD1C NIPA2 TMEM165 HNRNPM PIK3IP1 NUFIP2 SELPLG KMT5B BMS1 CHD2 DNM2 IGFBP4 RFC3 CCNT2 TNIP3 PNRC1 HSPH1 UBL5 ROMO1 ATP6V0B EIF3E RPS7 SOX4 LGALS9 TRPM7 SPNS2 SEC61G RAMP1 ZMAT5 TSPAN14 SF3A1 IFITM3 PFN1 MYCT1 ARF1 ELMO1 NMT2 IL7R ITGA4 CLYBL MYBBP1A DDX41 RPA2 GLS VCP H2AC20 SCD5 IRF2BP1 MCM3 CAB39 XRN2 TSPAN13 CLEC12A NDUFS7 RBM38 MAFG EDF1 COX8A PNN GCNT2 CHD1 SREK1 HMG20B XPC RPL10 SMARCD1 ARL6IP4 FNBP4 ARF4 AP2A2 OTULINL DPM3 CASC3 HELLS SYNCRIP ITM2B PSMD4 TMEM258 TMEM147 PSMA1 ARPC1A MORF4L1 TMSB4X RPL41 PTS EXOSC5 NDUFA7 ERP29 THBS1 RPS29 IMPDH2 SELENOK PSMB6 CDV3 ANAPC11 PTPN18 NDUFA2 ACTR3 JUNB SWAP70 B9D2 SLC6A6 MT-ND1 ROCK2 BRK1 CXXC5 UBA52 RPS18 ETS1 KIF2A PTEN MRPL34 GLRX3 MRPL30 RAMAC H1-3 SERINC3 PSMB9 DDX39B PDRG1 PNP OAZ1 SMC4 CBX1 OSBPL8 TIA1 DTX3L LIMS1 RHEB DNAJB6 SKIC8 PAIP2B MRPS24 ATOX1 RPS24 SUSD1 STUB1 HM13 UQCR11 COX7B MRPL12 GAPDH ARHGAP17 ERN1 MRPS6 SLCO3A1 CDC42EP3 CYB5A SLC25A1 C1D ARHGDIA NAA38 SNF8 SRRT NUDCD3 CETN2 ING4 STIP1 GOLGA7 TIMM13 SNRPD3 IST1 MPHOSPH8 FRAT2 TECR DAPK3 MRPL58 EIF2B2 EBNA1BP2 RPS27 UQCRC2 SF3A3 MIF PIK3R1 AS3MT BIRC2 WDR43 B2M H2AJ HNRNPDL UQCR10 SPINT2 PDCD4 FRG1 CHURC1 PCGF5 EID1 ZRSR2 PUM2 ATP5F1E MTCH1 PET100 HCLS1 ETNK1 RPS6 UQCRQ MRPL52 EIF2B5 ATP2B4 IFITM2 RPL22L1 GCSH RPS26 ARPP21 UTP11 MED31 BTG2 PDAP1 RSRP1 SRP9 ATRX POLB WDR70 CUX1 DPM1 PGR BRD9 DNAJC2 SETD7 ANKRD11 KDM5A UHRF2 CYTH4 SERBP1 RAB38 RPL23A CCNL1 SELENOW TEX261 TIMM44 PRKD3 YIPF4 INO80 TMEM238 FKBP4 SEC11C SNX3 AIP FLT3 R3HDM1 ANKRD10 USP10 ATP5MK LAT SCAND1 DYNLL1 SAP18 TLE5 LY6E RPL37 CCT5 SSBP1 TCOF1 PRKAR1A MLEC ATP6V1E1 GTF3C6 ZBTB20 U2AF2 PSMB2 ETHE1 IRF7 TKT SKP1 PSME1 AP1M1 AEBP2 RPGRIP1 MRPS12 DDX21 PKM SAMSN1 TUFM TCF3 SEPTIN1 RUVBL1 MARCKSL1 LYN ACTR2 RBM28 MID1 TRIM33 CRIP1 MAP7D1 DCTN1 ACTB NAP1L4 PYCR2 MED13L NDUFC1 ELK3 HJURP PAM16 TMEM158 UNC93B1 MYL12A TMCO1 METAP2 TAX1BP1 ILF3 VAV1 HNRNPK MCM4 SLC25A4 SSBP4 GET3 LSP1 MT-ND4L CETN3 ERGIC3 CCDC88A PSMC3 NDUFV3 FASN SEC62 MRPL32 CALM2 DOCK8 RSU1 CHIC2 TPT1 LRIF1 PURA EZH2 PPP1CB LY6S ZRANB1 DIPK1B TMEM59 COX6B1 HHEX SINHCAF YWHAQ RPL7A ARGLU1 CALHM2 RRP1 IK CUTA RNASEH2C RPS3 MACO1 PRELID1 CHD6 CMPK1 IMPA1 ATP5F1D RPL18A UCP2 PGM2L1 MRPL48 ARPP19 CHTF8 ZNRF1 DDX1 CD300A KRIT1 UQCRC1 YWHAE PNKD PARK7 MT-ATP8 DCAF1 GABPB1 NSA2 TNRC6B MPC1 ATP5MC2 SURF6 RPL14 LGALS1 TLN1 LMO2 CDC26 PRDX3 RBM3 ATP5MF EEF1B2 NDUFS6 TOMM20 STMN1 H4C4 SCAF11 LUC7L2 STARD10 CDK2AP2 RSF1 FAU FIS1 JPT1 NFE2L1 BRD3 CEBPA VIM HEXIM1 H3-3B LDLRAP1 SLC39A7 RGS2 SHISA5 LIG1 RPS25 ATP5ME GNAS ATP6V0E1 TTC14 CHD3 TBCA HDGF RALY IGF1R BTF3 COPS6 CFDP1 VPS13A RPL9 RPL3 VAMP5 ATP5PO SRM HNRNPU ANAPC13 RPL6 CDC42SE1 IKZF2 RPL29 S100A6 ETFB CDK4 ATXN10 HINT1 WAPL SF3B6 SRP68 PARVG KMT2E ARID1A PRKCSH G3BP1 TCP11L2 EVL PTPN6 PSMA2 LUC7L3 IFITM1 COX7A2 NDUFB3 DNAJA1 SHOC2 DYNLT2B PNISR CPSF6 DNMT1 NDUFA12 COA3 CUEDC2 SEPTIN6 RPL36 RBBP7 PHF14 IFI44 OGT SCFD1 SELENOF CCT8 DBI RPS23 PHC3 TPM1 TAOK1 EEF1A1 ZNHIT1 PHF3 HLF TTC5 RPL27 AKAP9 CNOT3 PUF60 TAP2 CIZ1 NARS1 PES1 FAM174A FLNA EMSY STRAP CMC1 TYROBP NMI RPL12 ERH AUP1 OTULIN CD93 BTK CCT3 AP2B1 NUDT21 MTDH KAT8 TCF25 RTN4 RPL10A CNOT6L LSM14A SLFN5 ARAP1 WSB1 NKX2-3 GNB2 RBM25 GGNBP2 SPTSSA NHP2 IL10RB CEBPG HSPA8 PLEK CRLF3 NASP HNRNPA2B1 KRCC1 ISCU UBN2 SRGN MED30 H1-5 TXN MSRB2 RPL17

Column: 41467_2022_35700_MOESM6_ESM.xlsx-MPP5-gene
Caption: Supplementary Data 3
Genes (625): ELK3 UQCR10 SF3A1 OGT ETFB DTX3L ATP6V0B RPS28 RARS1 IFITM3 TMEM258 S100A1 RNF10 RPS7 RPL22L1 COXFA4 TMEM165 DENND6A PKM HEXIM1 ISCU FLNB ARF4 SNX3 MRPL12 SYPL1 ARPP19 RPS26 AP2B1 SMDT1 WDR43 RAB24 SF3B1 RBM7 COX6A1 CD34 PABPN1 MIF RNF7 IFITM2 RPS24 TRA2A RPL36 MCM7 CD9 LGALS1 BTF3 GNAS PCGF5 UQCR11 NSA2 ANKRD10 COX7B FRAT2 SELENOK MYO18A DNM1L PUF60 RPS23 IFITM1 AP2S1 SPTSSA PRCP RPL29 TREML2 IRF2BP1 EIF6 GNB2 SEPTIN1 RBBP6 TXN DDX54 ITM2B HMGB2 VAMP5 SYF2 HNRNPU CCND2 MRPL24 MT-CO3 MPHOSPH10 GAPDH ZNHIT1 POR PPIB CARD19 UBL5 CDC37 RPL6 RPL7A SUMO2 TMEM59 RPL37 NAA38 NMT1 HSPH1 NDUFB3 SERBP1 LYN POLR2I EEF1B2 RPL41 NDUFC1 CHD3 ATP5MK DNAJB6 SRGN SNRPG NRDE2 MECOM ZBTB20 LMO4 WAPL PNN PGLS COX8A NDUFC2 COPS9 RPL4 RPL17 TECR FKBP1A NIP7 TSC22D4 UPF3B NCOR1 PDCD6 STUB1 RUVBL1 PET100 PHACTR4 FIS1 NUDC MAT2B NDUFS7 LUC7L2 CSNK2A1 HIKESHI WDR45B U2AF2 TMED9 DYNC1H1 COA3 RPL23A EIF4A2 SEC62 YWHAE REXO2 RPL9 EBNA1BP2 PPP1R35 IL17RA GTF3C6 H2AC20 ASH1L PSMC5 CHRAC1 UHRF2 HNRNPF RPL27 VDAC2 STMN1 CETN3 ROMO1 TIMM44 CHD1 TLN1 VASP PARK7 SWT1 CCT8 CLYBL RPL18A PLEK LMO2 WSB1 DNMT1 CITED2 H4C4 DSTN CD47 CUL3 NUDCD3 SNRPD3 PTPN6 PPP1R11 RNPS1 SMARCD1 CD52 PPT1 TMED2 ATM BTG2 FUBP1 LTB NSMCE3 GAR1 MPC1 FOXN3 RPSA SMIM10L1 SEC61G RPS27L MRPL35 MORF4L1 SLC38A2 MCM3 DHX9 ASAP1 MTDH RPS19BP1 PKN2 RB1CC1 ATP5MC3 NDUFA2 SLC25A5 ATP5PO MAZ FXR1 EIF3E ETHE1 OTULIN RPL37A MYL10 PSMB6 HLF PIGQ ASF1A ALYREF RPS25 MSI2 SCAMP2 MRPL58 RPL14 RAB38 MT-ATP6 ERP29 TGFB1 PTS TYROBP RPS17 MRPS12 UBE2E1 SPNS2 MT-ND4 RPS6 DDX1 NDUFS6 RSRP1 HNRNPH1 PSMB5 UBE3A DDX5 ESF1 RER1 RAB8B SKIC8 NDUFV3 MRPL52 HK2 H2AJ BRD7 JUND NFKBIA UNC50 PIM1 ATP5ME SOD2 EXOC3 MGST1 SNRNP40 NFE2L2 UQCRQ MYL12A TAP2 TAX1BP1 PABPC1 MT-ND1 HDGF B2M ATOX1 LGALS9 CHURC1 HNRNPD HNRNPA1 PTMS EWSR1 BAG1 H3C6 ATP5MC2 RHEB DYNLT2B NDUFA11 DTD1 MRPL48 TIMM13 MPHOSPH8 ABRACL PTPN12 RPS3 HNRNPK HHEX MRPL28 VCP ST13 LUC7L3 SLC25A4 BUB3 CCT3 SF3A2 SLCO3A1 PTEN SLC25A3 APOE CALM2 HMGB3 AAMP NDUFA7 SYNJ2BP PPIA RTN4 HCLS1 SERINC3 DDX6 HNRNPDL SPINT2 TCOF1 LSM3 CRIP1 SERF2 UBE2N ATP5F1E TCP11L2 NDUFA12 ARF1 PIGP SAMSN1 GTPBP4 HMG20B MEA1 EDF1 RSU1 SYNCRIP MRPS21 ELOB RPL12 EIF3K PDCD11 METAP2 RBM28 INO80B PDAP1 MLEC UQCRC2 SND1 MT-CO2 FFAR2 XPC SELENOF SMIM14 TPM1 EIF3M STRAP PHPT1 CAB39 TTC5 CDC42EP3 YBX3 HNRNPA0 PSMC3 CUX1 PHF5A SLC25A1 FLT3 ETFA JUNB MTARC2 CBX3 GLS RBM39 CSNK2A2 CHD4 VARS1 UCP2 B9D2 MYCT1 MRPS28 MGAT2 PRDX3 PLAC8 ATP5MF ACTB SPI1 FUS SNW1 DEK DNAJC2 SCD5 OSBPL8 SELL BET1 H3-3A FAU GMFG NDUFA3 RPS18 PELI1 NCAPH2 GRK2 TTC14 RAB8A PDIA4 RALBP1 YIPF4 RSL24D1 UBAP2 CAPNS1 LARS2 PSMB2 TRIM28 RPL10 NMT2 CIRBP HNRNPR IST1 TIA1 FCER1G RPL13 YPEL3 ERN1 EXOSC5 PSME1 RPL10A UBB R3HDM1 CYB5A DDX21 DHX15 MRPS34 RPL38 RTF2 PTPA HRAS DYNC1I2 PSMG2 NDUFA13 NUDT21 CDK2AP2 RHOA LIMS1 CTSS TUBA1B CNBP PEX3 EAPP AIP OST4 BOLA1 PURA MT-ND4L ZMYND8 MRPS5 HSPA8 ZNRF1 RPL3 SUSD1 SKP1 ANXA2 COX7A2 PTPN18 CFDP1 NPM1 CD48 IFI35 BRI3 PLEC PHB2 FLNA ICE1 HMGN1 SMARCB1 RRP15 CD69 ERH NUDCD2 TSPAN13 AP2A2 GATAD2A BOLA2 TMCO1 ANKRD12 RPS29 PFN1 PRELID1 GPS2 RAP1A ARGLU1 PSMB9 VMA21 PFDN2 CNOT3 LY6S TSC22D3 HSPA5 PDCD4 NSMCE1 FLOT1 CDC26 LSM14A PDHB TPM3 SUB1 ITGA4 LIG1 TPT1 DDX46 IRF7 OSTF1 TNRC6A ATP11B NUFIP2 ARHGDIA PNISR RAN LY6E RPL5 SLC6A6 SRP9 ATF7IP CERS2 SRSF3 RBPJ TMEM160 STIP1 CPT1A WASHC3 PSMD4 CPSF6 RPL35 SELENOW RPN1 NPC2 TSPO APPBP2 CDC42SE1 EMC4 ATP6V1E1 FCHSD2 CCT5 TMBIM4 RBM3 CMC1 POLR2H POLR2D LST1 BABAM1 ABHD16A AP1M1 HNRNPM NFE2L1 EEF1A1 H1-5 GHITM USF2 RDX SCAND1 DDX39B TOMM22 BTF3L4 PSMA5 ARHGEF1 PHF14 GOLGA7 CBFA2T3 KRIT1 MCM5 ALDOA LDLRAP1 ANGPT1 WDR70 SUSD6 SNRNP27 NEDD8 G3BP1 TUT4 ROCK1 RPS27 ANXA1 RFC3 FAM174A SF3B6 NIT2 H3-3B ADD1 ARF5 RPL8 DPM3 LEPROTL1 GTF2A2 STK25 RBM38 MAX RBM25 ATRX TNIP3 UBN2 RAB10 H1-4 MT-ATP8 BRD9 HNRNPA2B1 RBM22 IGF1R TMSB4X LSM12 MT-CO1 SREK1 RCC2 CUTA CELF2 HPRT1 HSCB UQCRC1 RPS21 NKX2-3

Column: 41467_2022_35700_MOESM6_ESM.xlsx-All-gene
Caption: Supplementary Data 3
Genes (595): VDAC2 MRPL48 AP2B1 RPSA G3BP1 LMO4 DHX36 GPS2 RPL35 MRPL35 PIK3IP1 RAP1A RPS18 MT-ND4L MCM6 CHD2 SNRNP40 HLF YBX1 RDX MSI2 SLC25A4 COX6A1 OTULIN NDUFA3 METAP2 GAPDH ANGPT1 TSC22D3 SRP9 RPL7A ARF4 PPP1R35 TPT1 HSP90B1 GLS TIMM50 HNRNPA1 PKM TSPO TMEM256 LSM14A CNOT4 NHP2 CMC1 VCP GPBP1 DHX15 ERP29 MRPS12 HNRNPD TUBA4A RPL5 HMGB2 TMEM258 NUDC DYNLT2B MIF RPL8 DPM3 EWSR1 ETHE1 UBA1 DDX1 RALY DDX39B GAR1 COPS9 MRTO4 HSPA5 MLEC RPL41 RGS18 MCM7 PLAC8 PPP1R15A ATP5ME AAMP ISCU NAA38 RPS21 POR PSME1 MRPS24 GTF2A2 COX7A2 LLPH RUVBL1 ABRACL NUDCD3 RSRP1 ERLEC1 RBM28 AKAP9 SPINT2 NDUFS6 MTCH1 LAMTOR3 DYNC1I2 SMIM14 SF3A2 HNRNPF SMN1 MCM5 FLNA RBM3 NARS1 STUB1 RANGAP1 PARK7 HHEX SNX10 LIMS1 RSU1 HMGB3 CYBA SEC62 PSMD13 ANKRD12 PFDN1 RPL37A LY6E GTF2H5 CSNK2A1 MRPS21 H2AC20 MCM3 SH3BGRL3 CNOT3 DHX9 GNAS EDF1 SELENOF DNAJC2 SEPTIN1 RPL3 FABP5 NFKBIA TGFB1 TUT4 SRGN RPL29 ATP5MG ITGA4 SERBP1 CDK2AP2 RPS26 DBI HSCB CD48 FUS HMGN1 CHD3 CDC42 ANAPC13 SMARCB1 PDIA4 CD52 MRPL52 PIGP TMEM165 ELK3 RPS7 HSPD1 PFDN2 EEF1B2 HIRIP3 NIFK PHF14 TUBA1B DNAJA1 TMSB4X SOD2 DYNLL1 PTS ANKRD10 BOLA2 BIRC2 LY6S MBD3 RFC3 RPS28 UQCC2 TIMM44 RTN4 TTC14 RPS27 CCT8 IRF2BP1 COXFA4 FXR1 RPS6 SELENOK RPL6 RPS3 VASP TYMS RPL14 PSMD4 UBL5 ATP5F1E ATP5MK DNM1L NDUFC1 DDX54 MAZ RB1CC1 LARS2 H3C6 NUDCD2 H2AJ CCT5 FKBP4 MT-ATP6 UPF3B RHEB EXOSC5 TIA1 EIF3M ACTB TSC22D4 MPHOSPH8 RPL4 PSMB9 CBX3 ATP6V0B RPS24 NDUFA5 HNRNPR MRPS34 SCAND1 PSMB6 HPRT1 IFITM2 ASH1L SREK1 OSBPL8 PET100 ABCF1 RPL10 ZNHIT1 PSMA5 CDCA8 COX7B RNASEH2C CBX1 CCDC124 TMEM59 CETN3 H3-3A IFITM3 RPL23A RPL27 LYN RPS23 PDCD4 UQCR10 RPL37 NDUFB3 H1-4 RPS25 MYBBP1A SMDT1 TCOF1 TIMM13 LTB COX5B CD34 LGALS9 SNRPD3 PRDX3 CHD1 TMEM147 SMG6 NUDT21 UBE2N LGALS1 MT-CO1 RPL9 TXN BAG1 MKI67 KRCC1 FAU ALYREF LUC7L3 CELF2 PSMC3 ARHGEF1 ATP5PO WSB1 ITIH5 SND1 SARAF ETFB SELENOW ARHGDIA EIF4A2 CD47 PTPA CRLF3 YWHAE SWT1 COPS6 PNN ELOC SNX3 SLC25A3 SET CCT7 IRF2BP2 DDX21 PRMT1 MGAT2 NDUFB7 MBNL1 SPTSSA HNRNPDL NELFE SLC25A39 SELL PSMC5 SNRPD2 RSF1 AP2S1 MPC1 U2AF2 NDUFS7 RAB38 TUBB4B UQCRC2 PCF11 XPC RPL38 NSA2 RNPS1 CUX1 CARD19 ACYP1 EEF1A1 AP2A2 SOX4 ADGRG1 RPL18A ST13 VAMP5 SNRPG FKBP1A IFITM1 SAMSN1 SERINC3 DDX41 JUND RAMAC FLT3 CNOT6L NUFIP2 CCT3 NIP7 CDCA7 ATP5MF DEK NASP SKIC8 UHRF2 MT-CO3 PLEK NFAT5 STMN1 FNBP4 SUMO2 H3-3B DDX46 MTDH GTF3C6 PFN1 LMO2 WAPL KRIT1 EIF4A3 PKN2 NDUFC2 RPL22L1 HNRNPA2B1 SYNCRIP CPSF6 ATOX1 APEX1 ZBTB20 TPM3 MT-CO2 SPNS2 NCOR1 ATP6AP2 TMEM160 EIF3E CD84 KTN1 RHOA HNRNPH1 SERF2 MT-ND4 TECR PTPN18 FIS1 TSPAN13 SNRNP27 RBM22 RPS19BP1 NDUFV1 CDC42EP3 MT-ATP8 CRIP1 SLC25A5 PDCD6 CDC26 SEC61G RBBP7 NFE2L1 BTF3L4 SMARCA5 PGLS ATRX MAT2B OST4 KRTCAP2 ARF5 LEPROTL1 MCM4 RBM38 TYROBP MRPL28 TUBB CUTA PRTN3 RTF2 BRD7 RBBP6 UBB MRPS18A H4C4 PNISR ITM2B SRRT ARPP19 EAPP RNF7 PDAP1 UBE2M NDUFV3 MORF4L1 RAB8A POLR2F DNAJB6 ATP11B EBNA1BP2 WDR45B CYB5A NDUFA2 IKZF2 PHF5A AHSA1 UBE3A GNB2 ARF1 PPIA RAB8B RRM1 ATP5F1D SNW1 HSPA8 DSTN CITED2 HMG20B PIM1 B2M MYL10 HK2 ATF7IP RPS29 ELOB LIG1 PABPC1 CALM2 DTX3L PA2G4 NDUFA13 CNBP RSL24D1 ATAD2 PTEN UCP2 EIF3K MYCT1 IST1 PPIB MT-ND1 RPL13 PDCD11 MTARC2 TAP2 INO80B CFDP1 TMCO1 NMT1 CDC37 COX6B1 SKP1 ESF1 PPP1CB LAMTOR4 NDUFA11 ZNRF1 MPO PURA R3HDM1 UBE2E1 SLC38A2 DNMT1 JUNB LUC7L2 NOLC1 PNRC1 TRIM28 PIGQ CHURC1 HNRNPK RPN1 ARGLU1 B9D2 PSMB5 SF3B6 UBA52 STIP1 RPL36 WDR43 SF3A1 RPL17 CHD6 SCD5 OGT TMED2 DDX6 PABPN1 TOP2A TAX1BP1 TMBIM4 UQCRQ SLCO3A1 RPL12 RARS1 BTF3 PIK3R1 ERN1 MYL12A H1-5 PCGF5 IGF1R NDUFA12 PSMG2 POLR2H ATP6V1E1 UQCRC1 COX8A SMPDL3A MRPL12 POLR2I NDUFA7 CCNL1 FOXN3 CHD9 ARHGAP17 RBM25 HNRNPM ARL6IP4 SSBP2 NFE2L2 ATP5MC2 JPT1 ANAPC11 SYF2 CERS2 MIA2 SLC6A6 UQCR11 MRPL58 NEDD8 RBM39 HINT1 SMARCD1 PRELID1 FRAT2 APRT ROMO1 HDLBP
